Paper: PMC9314447
Source: Rummagene, which extracts columns of genes from supplementary tables. Genes are given as human symbols even where the study used another organism, and not in the table's order.

Column: 41598_2022_Article_15861.nxml--Gene
Caption: upstream regulators that may contribute to gene expression changes observed in our dataset (Table **2**)  Top upstream regulators (ranked by z-score) affected by Pb exposure and housing conditionEPN_non-enriched vs Control_non-enrichedJAK1/2PkaNFkBERKCREB3SHANK3MAXMYCEPN_enriched vs EPN_non-enrichedSIRT2SOX10MTORSMAD3LEPSMYD1FSHHNF4AControl_enriched vs Control_non-enrichedPRKCAMTA2NAB2Ppp1ccCHD4EGR2IGBP1Cdkn1c
Genes (18): MTA2, SMAD3, CHD4, SMYD1, HNF4A, PRKCA, MTOR, IGBP1, CREB3, MYC, NAB2, SHANK3, LEP, SOX10, MAX, BRD2, SIRT2, EGR2
